Paper: PMC7237883
Source: Rummagene, which extracts columns of genes from supplementary tables. Genes are given as human symbols even where the study used another organism, and not in the table's order.

Column: main.nxml--Gene
Caption: and help to define the most appropriate patient populations to benefit from a drug. **Table 2**  Pharmacologically active gene loci from genome-wide association studies (GWAS), their pleiotropic associations, and key drug-gene interactions with their indications and blood pressure (BP) effectsACEACVR2AADORA1PentoxifyllineADRB1β-BlockersAmiodaroneAKR1A1AKR1B10BCL2CACNA1CSpironolactoneCalcium channel blockersCACNA1DCACNB2CHRM2DisopyramideCinnarizineAcetylcholineAmitriptylineCSKCYP11B2DBHDDAH1EDNRAESR1FGRFRKGUCY1A2HDAC7HDAC9HRH1PizotifenDimenhydrinateHistamineINSRKCNJ11LIMK1MTHFR-NPPBNPR3PDE10APapaverinePDE1APDE3APDE5ASCN10ALidocaineValproic acidBrivaracetamSCN2ATetracaineVEGFAYES1
Genes (9): PDE3A, VHL, CYP11B1, CYP21A2, HSD11B2, RET, NR3C2, HSD3B2, CYP17A1

Column: main.nxml--GWAS_locus
Genes (35): HDAC9, AKR1B10, CACNA1C, PDE5A, CHRM2, SCN2A, GUCY1A2, PDE1A, SCN10A, YES1, FRK, KCNJ11, INSR, EDNRA, ESR1, ADORA1, NPR3, FGR, ACVR2A, LIMK1, HRH1, PDE3A, AKR1A1, CYP11B2, CACNA1D, BCL2, HDAC7, ACE, PDE10A, DBH, VEGFA, ADRB1, DDAH1, CACNB2, CSK
